Paper: PMC11709240
Source: Rummagene, which extracts columns of genes from supplementary tables. Genes are given as human symbols even where the study used another organism, and not in the table's order.

Column: pone.0316192.s001.xlsx-List1-S1_Table_List_of_226_cancer-predisposition_genes_included_in_CZECANCA_panel
Genes (225): ABRAXAS1 ABRAXAS2 AIP ALK APC APEX1 ATM ATMIN ATR ATRIP AURKA AXIN1 BABAM1 BABAM2 BAP1 BARD1 BLM BMPR1A BRAP BRCA1 BRCA2 BRCC3 BRIP1 BUB1B CASP8 CCND1 CDC73 CDH1 CDK4 CDKN1B CDKN1C CDKN2A CEBPA CEP57 CHEK1 CHEK2 CLSPN CSNK1D CSNK1E CWF19L2 CYLD DCLRE1C DDB2 DHFR DICER1 DIS3L2 DMBT1 DMC1 DNAJC21 DPYD EGFR EMSY EPCAM EPHX1 ERCC1 ERCC2 ERCC3 ERCC4 ERCC5 ERCC6 ESR1 ESR2 EXO1 EXT1 EXT2 EYA2 EZH2 FAAP24 FAN1 FANCA FANCB FANCC FANCD2 FANCE FANCF FANCG FANCI FANCL FANCM FBXW7 FH FLCN GADD45A GATA2 GPC3 GRB7 HELQ HNF1A HOXB13 HRAS HUS1 KAT5 KCNJ5 KIT LIG1 LIG3 LIG4 LMO1 LRIG1 MAX MCPH1 MDC1 MDM2 MDM4 MEN1 MET MGMT MLH1 MLH3 MMP8 MPL MRE11 MSH2 MSH3 MSH5 MSH6 MSR1 MUS81 NAT1 NBN NCAM1 NELFB NF1 NF2 NFKBIZ NHEJ1 NSD1 OGG1 PALB2 PARP1 PCNA PHB1 PHOX2B PIK3CG PLA2G2A PMS1 PMS2 POLB POLD1 POLE PPM1D PREX2 PRF1 PRKAR1A PRKDC PTCH1 PTEN PTTG2 RAD1 RAD17 RAD18 RAD23B RAD50 RAD51 RAD51AP1 RAD51B RAD51C RAD51D RAD52 RAD54B RAD54L RAD9A RB1 RBBP8 RECQL RECQL4 RECQL5 RET RFC1 RFC2 RFC4 RHBDF2 RNF146 RNF168 RNF8 RPA1 RUNX1 SBDS SDHA SDHAF2 SDHB SDHC SDHD SETBP1 SETX SHPRH SLX4 SMAD4 SMARCA4 SMARCB1 SMARCE1 STK11 SUFU TCL1A TELO2 TERF2 TERT TLR2 TLR4 TMEM127 TOPBP1 TP53 TP53BP1 TSC1 TSC2 TSHR UBE2A UBE2B UBE2I UBE2V2 UBE4B UIMC1 VHL WRN WT1 XPA XPC XRCC1 XRCC2 XRCC3 XRCC4 XRCC5 XRCC6 ZNF350 ZNF365
